Paper: PMC9141487
Gene lists read by software from the paper's tables and supplementary files (Rummagene). Names were converted to human gene symbols, whatever the organism studied; row order is not kept.

Column: genes-13-00876.nxml--Chemokine
Caption: CD8+ T cells, CD4+ T cells, M1 macrophages, M2 macrophages, neutrophils, and dendritic cells (**Table 2**)  Correlation analysis between EZH2 and biomarkers of immune cells in HCC determined using the GEPIA and TIMER databasesCD19CD79ACD8ACD8BCD4NOS2IRF5PTGS2CD163VSIG4MS4A4ACEACAM8ITGAMCCR7HLA-DPB1HLA-DQB1HLA-DRAHLA-DPA1CD1CNRP1ITGAX
Genes (20): CCL2, CXCR2, CCR4, CCR5, CCL22, CCL7, CCL1, CCR2, CCL11, CCL13, CCL8, CCR3, CXCR4, CCL26, CCL24, CCL3, CXCL8, CCL5, CCL17, CCR1

Column: genes-13-00876.nxml--Unnamed_1
Genes (21): NRP1, CD4, CD19, CCR7, CD79A, CD8B, HLA-DQB1, CEACAM8, HLA-DRA, VSIG4, NOS2, ITGAX, CD8A, HLA-DPB1, HLA-DPA1, ITGAM, PTGS2, IRF5, MS4A4A, CD163, CD1C
